Paper: PMC8830683 (part 1 of 3)
Source: Rummagene, which extracts columns of genes from supplementary tables. Genes are given as human symbols even where the study used another organism, and not in the table's order.

Column: pgen.1009984.s033.xlsx-Ery_SIPs-baitName
Caption: **S1 Dataset**  Details of SIPs and SIP genes.Each sheet in the Excel file details the SIPs and SIP genes for each of the five cell types (Ery = erythrocytes; MacMon = macrophages/monocytes; MK = megakaryocytes; nCD4 = naive CD4 T-cells; Neu = neutrophils). The columns baitID, baitChr, baitStart, baitEnd, and baitName pertain to the promoter bait identifier, gene(s), and bait location (from the Javierre et al.1 pcHi-C data). The column intscore refers to the cumulative interaction score calculated to define SIPs, and the column rank reflects the order of SIP baits from largest score to smallest. Note that a SIP bait may have multiple genes and genes may correspond to multiple SIP baits. The column specific indicates if the SIP gene is only found in this particular cell type, and the column shared indicates if the SIP gene is shared across all five cell types. The next five columns, SIP.Ery, SIP.MacMon, SIP.MK, SIP.nCD4, and SIP.Neu, indicate whether that SIP is also found in the respective cell type. The column ENSEMBL_ID indicates the ENSEMBL ID (GRCh37), if found, for the gene names (baitName) provided in the pcHi-C data. The subsequent columns Ery, MacMon, MK, nCD4, and Neu, report the exponentiated BLUEPRINT gene expression (equivalent to RPKM) data in that cell type, if available.(XLSX)  Click here for additional data file
Genes (1110): LRCH1, IFT74, PI4K2B, NUCLEOLIN, TRIO, YPEL4, BUD13, CPED1, RMI1, ZMYM5, PCDHA6, KRABD5, GADD45G, SDR39U1, VPS26C, FBXO33, GPR19, CCDC184, PSMG2, SNRPA1, ITGA10, LYRM7, SH3PXD2A, STX1B, ANAPC10, KIF20A, HECTD3, ANGPT2, TTF2, ASTL, MTHFD2, NTMT1, DOP1A, NEK10, H4C2, FJX1, OR4L1, TMEM60, H2BC17, RPF1, SIGLEC14, DUSP23, DLX6, CCT8, MED24, TGOLN2, MINDY2, TXNIP, HOXB9, H2BC12, CLP1, SIX1, PCDHA3, CCDC182, SEPTIN7, RFXAP, CBLL1, SRP19, SNX5, MMP14, HNMT, NDUFC1, HIKESHI, TSPYL1, CNOT12, RAB13, MAGEL2, AP3M2, DCAF16, TMEM238, POLR3GL, CMPK2, SLC17A5, IBTK, NSUN3, ACAP1, LARP4B, PTPN4, HOXB8, UBP1, GAPDH, UROD, SLC7A7, C5orf47, EPS8L3, FAN1, MARVELD2, KIF24, MAT2A, COL12A1, TBC1D31, C6orf52, SRSF11, MFSD1, RBM15B, SSTR2, EOMES, SLC20A1, FEM1C, ABCE1, CTNND1, HYCC2, TTC32, NUDT4, DHRS13, SLC35A5, TMEM108, TRMT6, SQLE, ESYT2, EFCAB14, APLF, GTF3C2, ZNF433, PCF11, KCNQ5, TENT4B, ATG16L1, FBXL18, H3C8, EPGN, SPAG1, TMPRSS6, MMAA, DHRS3, DAD1, SGO1, VIM, GPR84, DUSP2, PROSER1, VPS45, CCNB1, EPHB3, H4C12, INKA2, CDR2, LYRM9, TMEM127, IGFBP5, VPS41, P2RX3, LYN, CHD1, BRSK1, MAML3, CHD2, ISCU, NPRL2, CHMP4A, NME1, ANKRD34A, ZDHHC19, ANG, CELF3, RHOB, UBXN4, ZFP36L2, HINT1, CNNM3, CHMP3, CNNM4, MATN1, TMEM14A, RGS2, TUBAL3, ZNF155, NHEJ1, KLHL28, VAV3, ZNF234, PSPC1, DHFR2, H3C1, ZNF217, GPR162, LYSMD4, H2BC3, CENPK, DDX19B, OR4C5, ZNF639, CDK6, C4BPA, SAMD4A, H1-3, C11orf58, FZD5, AHCYL1, DDX46, PSMC3IP, E2F3, MFHAS1, AKAP12, OR4N5, MTAP, JUN, ZNF267, CYP2R1, KANSL1L, PHLDB2, TTC1, SLC39A1, NUP107, DECR1, PFKFB2, RPS26, WDR59, ARL6IP5, SESN3, CMTM6, CIAO1, MR1, TSN, ZKSCAN8, RAI1, RAMAC, APTX, H2AC14, DSE, DUSP6, APIP, CRBN, ADAMTS8, FAM53B, ZNF268, ZNF518B, FGF18, NOP2, PIP5K1B, GIN1, PAFAH1B2, BCL6, PIK3R3, CKAP2L, FST, GNPDA1, SAXO6, SOCS2, XPR1, H3C11, PCDHA5, AKR1C3, RAB24, JMJD1C, NEK8, TZMP1, SLC23A3, THNSL2, CEP76, NUDT2, CREB3L4, MED13L, SLC44A3, H1-1, DAPK2, ENY2, MB, PRPF4, DMTF1, FOS, RASGEF1B, AGPAT5, MCM8, RUNX1, CCL28, DNAJC1, ZNF572, SELENOS, GLYR1, HSD3B7, ZRANB2, SHISA7, PHLDA1, BCL2L11, ADAMTSL4, MYG1, ZFAND4, HOXC9, H2BC9, GTF2A1, PICALM, DNAH3, CHRM5, CPOX, PFN2, CCN4, CDKL4, MSL2, DARS2, PYCR2, HOXB6, CA2, CEP63, PCDHA8, C4BPB, KLF13, ORC2, PTPN12, ELL2, ADAMTS15, SMARCC2, C17orf75, BTBD1, STXBP6, C1orf162, SLC26A2, ANGPT1, NFKBIL1, SPIRE1, MAP2, LTA4H, TET2, KIF27, CCND2, TNS3, H4C6, CALCB, PLEKHB2, CYP26A1, DDIAS, ARPC1A, CDK17, VEGFA, KHDC4, NME2, H2AZ2, DTWD2, PPID, MGARP, PRCP, ZBTB39, RYR3, ITGA4, FFAR1, BFSP2, SORT1, JRKL, SLFN12L, H1-5, CIC, SLC9B1, SNX14, MYO1A, LIAT1, UBR4, EXTL2, SLC9B2, SOX4, LRRC8C, HPGD, NHLRC3, HES1, BMP2K, TBC1D23, TFAP2B, TRPM1, IKZF1, RPL28, MCM4, LRRC8D, ZBED8, DNAJC21, SGMS1, CDCA8, ARF6, ANAPC13, PHB2, ATP5PB, RTTN, MAP3K1, PRR19, FTH1, ZNF646, IKZF2, TRIB2, TACR1, ALAS1, MAP3K7CL, MYB, H2AC8, IGF1R, RARRES1, SLC43A3, STAMBP, TMTC1, TRAPPC3L, MARCHF6, SNRNP27, COX6A2, H4C9, SMAP2, CGN, ACSL6, FAM114A2, TMBIM1, CTDSP2, SRSF7, PPIL3, ZSCAN16, COBLL1, NFATC1, CARHSP1, SAMD13, SSRP1, SF3B1, BOD1, NCAPG, BORCS5, CALCRL, CYB561D2, TAL1, MAP1LC3B2, LMNB1, CCNB1IP1, GAR1, NCAPH, PAX5, CD2AP, RSBN1L, DUSP5, RNF41, ARL4A, RNASE4, ADI1, MYC, SSR3, WIPI1, PACSIN3, ACBD6, CAPG, POLE3, PRIM2, AZIN1, QNG1, LETM2, MYLIP, HECTD1, BIVM, FAM76B, MCPH1, SERTAD2, PRDM10, FAIM, HNRNPK, ABTB2, DERL1, UBN1, CYP17A1, KPNB1, TIPARP, ZPBP, PPIL4, TOP2B, RSU1, ENKUR, JADE2, GRSF1, OSBPL11, SPATS2L, TP53INP1, NDUFB3, GALNT4, CAVIN1, GATM, ADAM10, ALG9, LDLRAD4, SMNDC1, HMGXB3, BEST1, SRP14, GATAD2B, TBX2, NUP98, KAT2B, H3C6, ADAMTS1, HOXD8, HOXC6, DTL, GAB2, ERCC3, FKBP3, PMPCB, TMED7-TICAM2, TSHR, ADIPOQ, YTHDC2, PLK2, C3orf52, COL23A1, PCDHA9, NDUFB10, FCGR2A, DDX23, YWHAZ, NCOA2, KCNH1, OSR1, MGME1, CEP57, ZNF500, TRIM27, NDUFS2, RRBP1, HOXB5, ACTB, GALNT10, BAG2, NSD3, NPY4R, HSPA9, BLOC1S4, H3C10, GTF3C6, TXNRD1, FAM177B, CEACAM18, ADAMTS6, TOMM20, DUSP12, HOXD3, BCL2, TRAF1, TM2D3, MICAL3, SUDS3, C12orf57, ANKUB1, RESF1, STON2, CERS6, DDX20, MCF2L2, ROPN1L, SLC25A3, TOGARAM2, CDKN2D, SLITRK6, MARCKS, CMBL, ZNF689, WASHC5, TRIB1, EXOSC6, NHLRC1, CMIP, NGLY1, C15orf40, MEGF9, ACTR8, PAFAH1B3, TET3, FH, CCAR1, KCNMA1, ILF2, WDR77, LIX1L, DHRS12, H2BC5, C9orf43, SNX18, PLCB2, RAD18, HEY2, TLCD1, PDZD9, TENT5A, EFHC1, P3H3, ATM, IKBIP, MAP3K12, PDGFRA, DENND4B, SLC10A4, HNRNPH3, PABIR1, TAF9, NFKBIA, RNF7, ABCF1, NCOA7, ISG20L2, STMP1, HEBP1, TOGARAM1, CD55, HOXB3, DPH5, ZHX3, KIAA1586, SASS6, PLXNA2, FNIP2, ARFGAP2, RAD17, GPCPD1, GNAI3, ZPR1, IGSF8, CFAP68, H3C3, THBD, MPZL1, H2AC7, CDC26, CD200R1, AADACL4, MRPL52, PCDHB8, RPE, APLP2, C4orf36, NFKB1, IFFO1, CMAS, GSG1L, CEP20, CHD7, APEX1, CCL24, EEF1A1, TBC1D10B, H2AC21, LETMD1, RHOG, PPP1R21, GLUL, UBE3D, MXD1, DSCC1, YOD1, STXBP5, TRAPPC8, MYL12B, PGK2, DCTPP1, DEPTOR, CTBS, TRPM7, FASTKD4, CEBPD, BOLA1, H1-2, MFAP3, TXLNA, FBXO48, KPNA5, ZNRF1, ZNF451, ZDHHC5, HINT3, CHML, SEPSECS, CCNJL, SOX6, MTSS1, PLEKHO1, SPRED1, H2AC4, ALAD, CD47, RSAD2, RNASE11, H4C13, PFDN5, CLEC16A, TYW5, CBLN3, MTMR11, UBE2S, GLCCI1, TNFAIP8, NEK9, BRD8, CASP10, CRIM1, H2AC17, RPL34, OSBPL3, ZNF10, PLEKHF2, NR4A2, FDXACB1, ABCC12, CBFA2T3, ISOC2, DNAAF2, SPAG9, RWDD1, PLPP5, AARS1, H3C12, DLX2, MXI1, VCPKMT, PRKDC, PRPF39, RNF214, APOA5, SPATS2, PGAP2, AMHR2, APAF1, NNMT, AAAS, CCDC34, SIGLEC5, ATG3, FNBP4, CENPL, CARMIL1, CHD4, SPMIP2, CENPC, PTCD3, EED, INHBE, ZNF397, CD4, TG, TMEM114, TIMP3, FAM241A, H2BC11, SP7, PCDHA7, LEFTY1, BCL9, ABCA1, EPHB6, H4C1, BRD7, PUM2, C1orf53, HMGCS1, MANF, RRM2, CNTRL, PEX11B, TAOK3, RPF2, CRTC2, MAPKAPK3, SPIDR, NIF3L1, LEFTY2, HOXD12, CCDC90B, POLR1A, UBAP2L, SIRAL1, MLC1, LXN, INTS4, CENPF, AMPD2, NAA35, H3C2, H4C11, SETD9, RPL23A, NOP9, H2AC12, TM7SF3, C2orf68, CDCA2, TMEM179B, SPECC1, MTTP, CCDC82, TMEM223, ZNF783, TMEM263, EGF, HNRNPA0, SEMA4A, MAP7D1, NFATC4, HEXB, PHTF2, ERI1, AIRIM, GTF2E2, PPIP5K2, OR4K17, RDH10, TPRG1, SEPHS2, SLC30A7, RNASEL, ZNF326, HOXD13, METTL25B, HIF1A, TESK2, KCTD11, RPS2, THNSL1, STAP1, C9orf50, MARCHF3, SFR1, CXCL12, ZNF229, TBPL2, SLK, FAM174B, LSG1, GPR61, FBXO11, ACO1, CHRNB2, DNAJA1, SFMBT2, TICAM2, IGFBP3, DCK, ACKR5, CCNA1, ZNF225, STIM1, SELENOH, MLLT3, H4C7, TATDN1, H2BC13, RNF144A, BIVM-ERCC5, TEP1, PSMB1, GTPBP4, HAUS6, SYT15, CHSY1, CEP70, BEND6, NBN, ZZZ3, MSMO1, H1-4, SLC44A4, HAX1, H2AC13, MYSM1, AFF1, USP39, NSMCE2, FAM168B, LDAF1, ARMC5, GLG1, PTPRJ, ACTR3, TIGD6, PDHX, IFNK, EDN1, HEY1, PDE3B, PYCARD, MND1, ABCC4, FCRL6, PIGC, TMEM86B, CBX3, TMEM192, TRAPPC3, LBH, RBM45, PCDHB5, LONRF1, ZNF891, PIAS3, PPP6R1, CUL3, POC1B, SIK2, RPS27, PCSK7, CCDC112, H2BC14, SLC24A3, PLCL1, PRSS35, TUFT1, XPO7, AFG2B, PPWD1, FGD6, RPUSD4, PSMA1, TM9SF1, CALHM4, CENPH, KLHL2, NUDCD1, TIMM10, GEMIN6, SFPQ, BASP1, VEZT, PLCXD2, TMEM260, HNRNPA2B1, CTDSP1, KCTD9, ZNF668, SSX2IP, ABCF3, NDUFB9, EHMT2, ATN1, PEX26, SELPLG, H4C3, ABHD10, LHX9, PTGER3, H4C8, RAPGEF2, CX3CR1, MXD3, H4C4, DHRS1, FGD2, HTATIP2, FANCM, SSBP3, TOPORS, ACTR3B, TOMM6, ENC1, PCDHA2, NAA15, JAK2, MARCHF8, BHLHE40, ZNF22, OSGEP, CRISP3, FAM43A, ANKRD35, PIGV, ARFGEF2, CHD8, MKLN1, HSPBP1, TTLL3, TSPAN1, LCA5, NPAT, H2AC11, MYH11, KLF10, MSL1, ZNF593, AGBL3, PRKACG, DORIP1, PADI2, CDKN1B, SENP6, ADRA1B, DST, COMMD9, RBM8A, RAB3GAP1, C1RL, GSE1, KHNYN, NIPA2, SERPINB1, UTP3, GNG5, SST, FOXC1, SDHAF3, FGGY, TEDDM1, SND1, RGS16, CDK7, FUS, NIFK, MYL11, CNNM2, AAMP, ADAM30, REEP3, KRCC1, NFX1, DNA2, FOXP2, H2AC16, NTS, PPP2R1B, SYNCRIP, CORO1C, HOXB4, NDUFB6, POC1B-GALNT4, CA1, RRM1, RWDD2B, PAK1IP1, MRPS18A, NPL, RNASE1, TRMT13, LY6G6F, ATP6V1G2, RAB30, POU2F2, ETS2, BDH2, CNTLN, SPOPL, RHBDD2, RPIA, R3HDM1, SLC17A6, FOXN2, SPATA1, PNKD, EMG1, INTS7, H2BC21, MOB3B, VDAC3, H4C5, HDDC2, SH2D6, H3C7, RDH16, OXSM, PBLD, ARRDC3, IRF2BP2, SOS2, QKI, TMED7, ZNF233, NFRKB, ETFBKMT, NABP2, TRMT10A, PIM1, BOLA3, FXN, SMC3, RASA1, KLF14, TNFRSF19, KLF3, SIK3, TXK, HOMER2, SLC43A1, TOP1, LIX1, NFKB2, GLI1, TBP, STAM2, H2AC20, RBM4B, GSTO2, STAG1, COX7A2, PRELID1, GNAQ, SLC51A, CISH, RPL7, SLC25A51, JADE1, EPHA3, USP48, PCCB, APP, ADAMTS4, TRAM1, KRT84, HLA-DOA, FRS3, ZSCAN25, RGS3, KLHDC10, SMU1, CDC50A, KIAA0232, PIK3CA, CILK1, TMPO, NQO2, ANKRD63, H3C4, RHAG, ZNF207, TOPBP1, DCAF1, RIGI, NME1-NME2, GATAD1, PLGRKT

Column: pgen.1009984.s033.xlsx-Ery_SIPs-ENSEMBL_GENEID
Genes (1074): PTPRJ, CD55, HINT3, BIVM-ERCC5, TBC1D10B, AZIN1, MSMO1, ALAS1, DUSP6, FRS3, H2AZ2, PICALM, BMP2K, INKA2, KCNQ5, AIRIM, GPR162, SPECC1, AGBL3, IBTK, ZNF233, GNPDA1, SLC9B2, NCAPG, FST, NSUN3, ACO1, CHMP3, TRIM27, CENPH, CARMIL1, TIMP3, RRBP1, SFPQ, CCNJL, TMEM60, DUSP5, MAP7D1, LEFTY2, SPAG1, NCAPH, PCDHB8, RAMAC, PCDHA9, HEY2, ETS2, INTS7, CA2, COL12A1, CDK17, ARRDC3, NBN, PDGFRA, HES1, ABCF1, LRRC8C, RHBDD2, NTS, RAB3GAP1, PCSK7, IGSF8, WIPI1, RMI1, SUDS3, NDUFB9, ARF6, MAP3K12, FGD6, CHD8, RHOG, ACTR3, ARFGAP2, FNBP4, SPATS2L, TLCD1, TRIO, MAP3K7CL, HEY1, HMGCS1, HLA-DOA, ZNF22, SLC23A3, SELPLG, BDH2, LETM2, KIF24, MR1, SELENOS, APP, HMGXB3, NDUFS2, MRPL52, LIX1, PCF11, ENC1, PAFAH1B3, PBLD, PYCR2, H2AC13, HOXD13, DHRS3, NME1, TYW5, SQLE, NFX1, NAA35, MXD1, UBAP2L, TRIB2, SLC10A4, DLX6, TRPM7, FAM168B, REEP3, TM9SF1, KCNMA1, C9orf43, KLF13, H1-3, KPNB1, EED, SPOPL, CORO1C, DNAH3, TIPARP, LYSMD4, OSBPL11, CLEC16A, MCF2L2, PLGRKT, PFKFB2, VPS26C, STXBP6, CCDC112, C4BPB, DDIAS, DAD1, C3orf52, MYSM1, FAN1, CMBL, SERPINB1, TET3, AAMP, ZSCAN25, MARCHF3, SAMD4A, TIMM10, TMBIM1, SLFN12L, DUSP23, TG, ZBED8, HIKESHI, RPL7, SOS2, KHNYN, YWHAZ, SLC30A7, HOXD8, PLEKHO1, AKR1C3, HOMER2, CNOT12, HEXB, MCM8, TM7SF3, ARFGEF2, TUFT1, TBPL2, ACAP1, PSMG2, BIVM, CNTLN, NPL, RAI1, CBFA2T3, FAM43A, COBLL1, KRABD5, AK6, ATN1, TSHR, DNAJC1, SMC3, PPP2R1B, ADAMTS4, GPR61, RAB30, LONRF1, ATP6V1G2, DAPK2, RSBN1L, TMEM263, SNX18, SEPTIN7, AARS1, MAIP1, H1-1, TBP, NUDT4, PRR19, MFSD1, RPS26, H2AC21, ABCE1, NFATC1, NEK10, SGMS1, PCDHA6, PHLDA1, PFN2, STON2, MARVELD2, GEMIN6, MYO1A, CEBPD, CCNA1, TAL1, ALG9, PPIP5K2, KPNA5, TRAM1, H4C11, OXSM, SNRPA1, ANG, JUN, PRPF4, TMEM86B, FAM114A2, CRBN, TEDDM1, GIN1, USP48, SLC25A3, ABCA1, CCN4, TMEM179B, CNNM4, NCOA7, GALNT4, METTL25B, RPL34, RPF1, RAD18, MND1, ZNF397, TMEM192, HOXC9, CILK1, EPHB6, NDUFB10, JAK2, PACSIN3, MTMR11, MICAL3, RDH16, CMTM6, ZKSCAN8, ZMYM5, ANGPT2, ADAMTSL4, FGD2, DDX19B, ESYT2, RAPGEF2, THNSL2, FAM174B, CHD1, MINDY2, HINT1, PFDN5, FANCM, TOMM6, CEP20, STAP1, CRIM1, H2BC12, TSPYL1, SOX4, MB, PLCB2, CAPG, FOS, FGGY, SYNCRIP, MLLT3, MTSS1, ADAMTS1, SNX14, MAGEL2, CHD4, PCDHA8, ZNF593, PLCL1, ZNF451, EPGN, CMAS, APAF1, CXCL12, TUBAL3, CDK7, TESK2, VEZT, DORIP1, RRM2, NCOA2, CHSY1, TOGARAM1, TNFAIP8, PDHX, JADE1, MYL11, SLC25A51, PRKACG, EHMT2, NTMT1, SH2D6, NUP107, GATAD2B, TFAP2B, FNIP2, HEBP1, SLC35A5, OSGEP, RBM4B, TNFRSF19, SF3B1, TSN, AMHR2, STAG1, HOXD12, STIM1, CEP63, ATG16L1, NNMT, TRAPPC3, CFAP68, ZZZ3, SETD9, BAG2, ETFBKMT, TACR1, ZNF783, HOXB6, LMNB1, TNS3, TTLL3, GSTO2, GRSF1, FBXO33, RNF144A, FBXO48, LBH, MFHAS1, CALCB, TBC1D31, ZNF646, CTNND1, SLC9B1, EPHA3, EFHC1, MAP3K1, SSTR2, TZMP1, PMPCB, PIK3CA, ITGA4, DTWD2, DDX46, SENP6, AP3M2, KLF10, ATM, PRDM10, KLHL28, ABCC4, INTS4, PTPN4, PRSS35, DMTF1, SLC39A1, XPO7, DEPTOR, SRP14, RNF7, DPH5, ZPBP, CCNB1, SEMA4A, SASS6, SLC24A3, SND1, MYG1, EMG1, ASTL, DCTPP1, FBXL18, RIGI, H1-2, RNASE4, EXTL2, ANKRD35, POLR3GL, GAR1, PCDHA3, RWDD1, NDUFB3, GAPDH, RTTN, P3R3URF, ERCC3, RNF214, GLI1, ORC2, FOXC1, RPL28, ADI1, DST, SEPSECS, SMU1, ZNF217, FTH1, RAD17, NIFK, DENND4B, PAX5, NDUFC1, SSX2IP, ABCC12, CASP10, CDKL4, CBLN3, H3C12, CDCA2, HOXB5, APLP2, KRCC1, TXLNA, SPIDR, DHRS12, EOMES, ZBTB39, ZFAND4, CELF3, TAOK3, CCNB1IP1, FEM1C, SLC43A1, PROSER1, BHLHE40, MARCHF6, LETMD1, DHRS1, RWDD2B, C5orf47, OR4N5, BTBD1, RDH10, CERS6, SIK3, TRMT10A, PEX26, NFRKB, BUD13, TMPRSS6, SSBP3, CYP26A1, PYCARD, MFAP3, SLC17A6, CIC, OR4C5, NUCLEOLIN, ZNF268, NOP2, TTC1, TMED7-TICAM2, H1-4, CBLL1, SSRP1, DTL, TPRG1, AKAP12, SEPHS2, VDAC3, BOD1, FAM241A, SNRNP27, CKAP2L, COL23A1, EPS8L3, GAB2, SPRED1, HNRNPK, SAMD13, POU2F2, PAFAH1B2, SOX6, RPL23A, KAT2B, GATAD1, SNX5, GATM, DUSP12, RSAD2, FUS, CALHM4, COX7A2, HSPA9, CDR2, HNRNPA2B1, STMP1, CAVIN1, AFF1, NOP9, RUNX1, XPR1, H2BC5, GNG5, HNMT, TBX2, AFG2B, NPAT, FH, LARP4B, C12orf57, UBXN4, SDR39U1, PIP5K1B, MSL2, H2BC21, NIF3L1, CPOX, SMAP2, SGO1, MTHFD2, USP39, SAXO6, UBR4, TMEM127, TENT5A, SYT15, KLHDC10, ACTR3B, KHDC4, SOCS2, ZNF639, NSD3, IGFBP5, MMAA, JMJD1C, CENPK, SPAG9, TICAM2, TRIB1, MAP2, HDDC2, CHML, PHTF2, ACTR8, RESF1, H3C4, NIPA2, TMTC1, RPE, SIRAL1, MCPH1, ZFP36L2, LY6G6F, STAMBP, SLITRK6, EFCAB14, HYCC2, KANSL1L, TGOLN2, AADACL4, CHRNB2, FAIM, ZNF225, PI4K2B, CCDC182, ZNF267, MLC1, GTF2A1, SIK2, RASA1, TBC1D23, BASP1, ANAPC10, SPMIP2, SPATS2, TTC32, ISOC2, TRAPPC3L, DARS2, GPR19, MRPS18A, NR4A2, SPATA1, PLXNA2, FAM76B, CDKN1B, PRELID1, CDKN2D, TET2, RASGEF1B, GSG1L, CYB561D2, ZNF500, IKZF1, THBD, CDC50A, PSMB1, TENT4B, CD2AP, PRCP, KIAA1586, MED24, LDLRAD4, ITGA10, PPP1R21, CCAR1, PRPF39, ZNF891, NABP2, DECR1, LTA4H, CCND2, ABHD10, LHX9, FCGR2A, NME2, CCL28, ADAMTS15, PRIM2, CCDC34, RPUSD4, ALAD, HPGD, DSCC1, NFATC4, RNF41, SESN3, FOXP2, C15orf40, GALNT10, PPIL4, KCTD11, FBXO11, GSE1, BCL2L11, TOP1, GLYR1, P2RX3, AAAS, ARL6IP5, FCRL6, NUDT2, ROPN1L, ZNF155, SP7, SST, UBE2S, GTF3C6, PTGER3, DHFR2, LSG1, MAML3, ZNF10, ENKUR, PCDHA2, CYP2R1, ZDHHC19, WASHC5, SFMBT2, BRD7, MXD3, APLF, BRSK1, CRTC2, GADD45G, RHAG, HECTD1, FDXACB1, ZHX3, ARPC1A, SLK, CRISP3, BEST1, UBE3D, CEP57, C17orf75, LRRC8D, AHCYL1, MYC, NFKBIA, PNKD, CD47, ADRA1B, RNASEL, TP53INP1, EGF, PSMC3IP, ADIPOQ, BFSP2, SLC44A4, NHLRC1, STXBP5, C4orf36, GTPBP4, POLR1A, PDZD9, H2BC13, TRMT6, IKBIP, TOP2B, MPZL1, PIGV, CCDC90B, CNTRL, ZNF326, ELL2, NPRL2, EEF1A1, PPP6R1, TOPORS, TIGD6, SLC17A5, PCCB, LYRM7, TOPBP1, PIAS3, TRPM1, IRF2BP2, NUP98, CD4, P3H3, RGS3, GNAQ, HECTD3, ZDHHC5, UBN1, PRKDC, ARMC5, PCDHA5, ANKUB1, RBM45, KRT84, CDC26, STAM2, TTF2, HOXB9, MXI1, BOLA1, TMEM114, RFXAP, VEGFA, DNA2, NGLY1, GNAI3, SMNDC1, HIF1A, DDX20, POC1B-GALNT4, FGF18, PLEKHB2, CTDSP2, ZNF572, HSD3B7, ACKR5, FJX1, PADI2, ADAMTS6, THNSL1, EXOSC6, DUSP2, ZNF518B, MGARP, ZNRF1, HOXB4, CEP70, TATDN1, CENPF, CDK6, NME1-NME2, TRAF1, SSR3, UTP3, APIP, H2AC20, MTTP, FFAR1, COX6A2, ATG3, HAUS6, PTPN12, UBP1, CPED1, YPEL4, SH3PXD2A, TOMM20, PUM2, FASTKD4, C1RL, H4C8, TOGARAM2, CARHSP1, VIM, PGK2, PSMA1, CCT8, MYLIP, CYP17A1, RAB13, CBX3, IFT74, SLC20A1, MGME1, CENPL, KLHL2, NQO2, GLG1, C6orf52, HOXB3, HOXC6, E2F3, SRSF7, ZPR1, MYL12B, SELENOH, SLC26A2, IGF1R, RAB24, TSPAN1, HTATIP2, PPIL3, LDAF1, UROD, MMP14, NHEJ1, CCDC82, DDX23, RPS27, FXN, CEP76, CTDSP1, MANF, HNRNPH3, ABCF3, QNG1, BCL9, PHB2, RPF2, SFR1, RSU1, H2BC11, SERTAD2, NFKB1, MYB, PIGC, PABIR1, SRP19, PSPC1, TMEM108, YTHDC2, HSPBP1, TMEM238, RNASE11, ZNF207, CEACAM18, FZD5, LCA5, RPIA, RARRES1, CHD2, RGS16, DCAF1, NPY4R, RRM1, RHOB, MSL1, R3HDM1, LYN, AGPAT5, VCPKMT, GLUL, VPS45, BEND6, CA1, C2orf68, MKLN1, CENPC, SDHAF3, CMIP, KIF20A, TM2D3, DCK, C9orf50, LIAT1, PPWD1, OR4L1, ABTB2, SLC44A3, NUDCD1, SIGLEC14, PDE3B, H2AC11, MAT2A, KCTD9, IGFBP3, ADAM10, BOLA3, DNAJA1, TMEM260, H2AC7, CISH, PEX11B, TXK, ZSCAN16, NSMCE2, SMARCC2, OSR1, MTAP, ATP5PB, BORCS5, QKI, DSE, ILF2, IFFO1, CHD7, CMPK2, POLE3, C4BPA, MATN1, CNNM3, TRMT13, CDCA8, BRD8, CLP1, ADAMTS8, APEX1, BCL6, PCDHB5, BCL2, FAM177B, PLK2, APOA5, SLC7A7, EPHB3, GTF2E2, CD200R1, PPID, PCDHA7, NEK9, DCAF16, JADE2, LXN, CREB3L4, CTBS, WDR77, HOXB8, KIAA0232, MYH11, ERI1, DNAJC21, EDN1, ZNF668, TMED7, WDR59, IKZF2, MCM4, SPIRE1, MARCHF8, DOP1A, ACTB, TMEM14A, NFKB2, PAK1IP1, C1orf53, HNRNPA0, H1-5, AMPD2, ZRANB2, HAX1, MAPKAPK3, GPCPD1, APTX, H4C3, LYRM9, CX3CR1, INHBE, ZNF593OS, FOXN2, PLPP5, TEP1, CCDC184, VPS41, PTCD3, CUL3, PGAP2, PIK3R3, HOXD3, LRCH1, PLCXD2, CGN, MEGF9, CHRM5, RYR3, GPR84, ENY2, TMPO, LEFTY1, FAM53B, ADAM30, C1orf162, KCNH1, PLEKHF2, JRKL, ANGPT1, OSBPL3, MED13L, ISCU, CNNM2, STX1B, MOB3B, KIF27, DHRS13, OR4K17, TRAPPC8, PHLDB2, CHMP4A, NEK8, GLCCI1, ANAPC13, VAV3, NAA15, ANKRD63, SHISA7, PIM1, SLC51A, DERL1, RNASE1, ZNF689, DLX2, FKBP3, RGS2, ZNF234, BLOC1S4, YOD1, SORT1, POC1B, ARL4A, NFKBIL1, ACSL6, C11orf58, ISG20L2, RPS2, NDUFB6, SLC43A3, TMEM223, GTF3C2, DNAAF2, CALCRL, SIX1, CCL24, TXNRD1, ZNF433, KLF3, CIAO1, IFNK, SRSF11, NHLRC3

Column: pgen.1009984.s033.xlsx-MacMon_SIPs-baitName
Genes (709): IBTK, AFG2B, STAMBP, MFHAS1, RPE, ACO1, MTMR10, JADE2, OR4N5, ATXN1, TGFB2, SH3PXD2A, CH25H, TRMT6, MMP8, ARPC1A, ZNF516, LRRC31, PADI2, PRSS36, CXCL12, HIPK2, FUS, NKX6-1, CCDC149, BDH2, MAGEL2, DCK, KRT20, PCF11, ETS1, EPS8, KLHL28, H2AC13, TOGARAM1, PLEKHO1, TBX2, PRDM10, MOB3B, KRT28, EXT1, CHD1, AVIL, WARS1, STX7, CCT8, ZFP36L2, MYLIP, HMX3, H3C4, H1-5, RGSL1, KLF9, ADAMTS1, MTHFD2L, SLC24A3, PSMB1, CCR1, FCRL6, ANG, CACNA1G, RRS1, LDAF1, SIX1, SPECC1, KCNH1, NCAPH, TMEM60, RAB32, C1orf53, OLFML3, RSBN1L, TLE3, SLFN12L, RPF1, NCOR2, RNF7, PCDHB7, TTC32, STC1, PAK6, KRABD5, TOGARAM2, DHRS1, STON2, PRIM2, ZPLD1, GNAI3, PHLDB2, ARRDC3, MCM8, STRAP, ADI1, CAPG, OSBPL3, ZNF225, NME1, ELOC, NTS, EPHB3, QNG1, ARHGAP10, THBS1, CEACAM18, COLEC12, C2CD4D, GAD1, RGS2, IKZF1, KCNMA1, TNFSF8, GRSF1, DHRS12, SNX5, PYCARD, TSPYL4, H3C12, TMEM192, PTPRE, GAB2, PLK2, ZNF646, SNRPA1, BCL6, CCDC82, SLC25A51, IGFBP3, ADRA1D, SAXO6, LYN, KMO, MED13L, THBD, LDLRAD4, AHR, AIPL1, YWHAZ, SLC25A3, FFAR1, NOP9, MMP7, HNMT, DLX3, SNX2, MRPL9, H2BC17, FH, SST, NCOA2, ZNF639, OR56A1, GAS7, CD109, EDN1, ADRA1B, BTG1, TRAPPC3L, RRM2, HES1, BHLHE40, SQOR, COQ7, CA2, PLCXD2, H2AC12, PRKACG, CSGALNACT1, CEP20, SERPINI1, TGM2, CALHM6, CLRN3, PHTF2, GSAP, MAT2A, MGAT5, H4C5, FCHSD2, C15orf40, KCNJ15, TBXAS1, IFRD1, C4BPA, MSMO1, GAR1, THNSL1, ABCA1, RNF152, PPIL4, CLDN23, CHSY1, RASA1, FOS, STAM2, H3C3, APAF1, COXFA4L3, HOXB9, CTDSP2, FGGY, PIGV, OPA1, H2AC7, CCNB1IP1, NUDT4, HECTD1, HTR7, ANKRD35, STXBP6, TAS2R40, PIK3R3, SNX18, H3C8, SSBP3, NCAPG, FAIM, SLC44A3, DECR1, ILF2, RRBP1, TIAM1, PCDHA2, TMEM114, NR4A2, MAML3, CHD7, PRPF39, EED, SELENOS, DHFR2, SSRP1, PRDM1, MCPH1, IPMK, RAB13, MARCHF3, ELL2, SSPN, PPID, SAMD4A, HIKESHI, DUSP2, AGPAT5, DERL1, CXCR4, BRD7, NPL, ADHFE1, SH2D6, CNNM2, CNNM4, KLF7, CHML, DOP1A, TICAM2, CLUL1, CCNJL, ACTR3, CD200, RTTN, TBP, SLC9B1, RHOB, SMNDC1, GTPBP8, PRSS35, DNASE2B, PNOC, CPED1, GNAQ, EHMT2, TNS3, CRIM1, H4C13, HOXD13, GTF2A1, NBN, MSL2, DUSP4, IGF1R, RIPK2, GBE1, MARCKS, TRPM1, CDNF, SAP30L, CALHM4, TYW5, RAD18, RASAL2, IL1B, XRCC4, WDR25, CD47, MND1, TMEM179B, CCN4, SYT17, FGFR1, PRKCH, LIAT1, SPMIP7, TNPO1, ZNF891, CISD1, YOD1, BLK, LRRC8C, CCDC112, KLHL2, H2BC13, CPEB3, CCDC85A, PFKFB2, HDDC2, DNAJA1, FBXO48, AADACL4, DEPTOR, TESK2, H3C11, SPRED1, FABP5, CENPF, POU2F2, C1orf162, TIPARP, DSCAML1, NDUFB6, TRIM27, VCPKMT, PPP1R21, TMED7, BCL2, MAP3K1, JMJD1C, ACBD6, H4C4, KCNQ5, TPST1, LETM2, C4BPB, IFNK, ADAM30, UCN3, SGMS1, APIP, TRIO, TRIB1, GDF10, IKBIP, BASP1, EFHC1, RASGEF1B, ARAP2, DCAF16, SPIRE1, MYO1E, APOL6, DNAH3, BOLA3, HMGCS1, CRBN, KIF27, OR4C5, DSE, ABTB2, SCOC, CLEC9A, ATG16L1, CALCRL, SF3B1, ZNF703, EOMES, CEP70, ZBED8, NEK10, OR4K17, SMU1, GIMAP8, PUM2, TMEM127, H4C9, OR5A2, FAM81A, MARCHF5, SOCS6, RFLNA, MESP1, SPATA46, SRP14, MB, CYFIP1, KRT84, ENKUR, GATAD2B, LMAN2L, CEBPD, CLEC7A, GLG1, RNASE4, ATP1B1, RMI1, MAML2, TFAP2B, TMEM70, PPWD1, ZFAND4, ZBTB39, FASTKD3, INHBE, SPIDR, VPS45, GPR61, MKLN1, HIVEP1, SQLE, ARL4A, SIPA1L1, THNSL2, AZIN1, REEP3, HEBP1, RPL37, SPRY2, PTPRJ, JAG1, ZNF217, ZNF268, PCDHA3, CMIP, IVNS1ABP, RESF1, CDK17, NNMT, INKA2, SLC17A5, JADE1, MINDY2, HSD11B1, CENPK, ATP6V1G2, SYNCRIP, NABP1, TOP2B, NTMT1, OXSM, KPNA5, PLXND1, RGS1, FBXO11, SPATA20, ANKH, HAUS6, OAZ3, APLF, PDCD10, DUSP5, DHRS7B, TBC1D31, FAM241A, OR4L1, FOSL2, HOXB3, POMP, TMEM123, ZFC3H1, NPR1, EPN3, TMTC1, H4C11, PLCL1, TSFM, ADAM10, MTRR, SPOPL, PACRGL, H2AC14, LY6G6F, LIX1, NRP2, H4C12, QKI, SLC30A4-AS1, ADAMTS6, TEDDM1, ANKRD63, ABHD10, B4GALT1, CARD6, C9orf50, BHLHE41, FNDC3B, TIMP3, MAP3K7CL, ITGA4, CIAO1, NGLY1, CD55, TAOK3, MMP20, GPRC5B, FZD5, F3, APTX, VNN2, RRM1, TM7SF3, HLX, DRC11, SIK3, AKAP10, CTBS, HIF1A, MGME1, SUDS3, ARF6, RNASE11, FMNL1, ACKR5, H2BC12, P2RX3, H2AC17, SUV39H2, ATP13A4, AAAS, PTPN12, IKZF2, BOD1, DORIP1, SNX14, H2AC16, GTPBP4, PSMG2, FANCM, IRF2BP2, GLCCI1, H4C3, VIM, NME2, MYSM1, ARMC5, DUSP23, ADO, H4C7, EPS8L3, H2BC11, CNTRL, CELF3, TRDMT1, LARP4B, JUN, GTF3C6, CDC50A, BIRC2, ETS2, TMEM158, TBC1D23, TMEM260, GSG1L, SLC36A4, GPCPD1, FMNL2, WASHC4, SPAG9, COL23A1, C3orf52, NEK9, UBE3D, H2AC11, CHST11, RHOG, IRS1, MMADHC, ARID2, FGF18, RYBP, TMED10, ABCB5, FEM1C, NKAIN2, TCTN3, EMILIN2, NHLRC1, CAVIN3, PDHX, TMED7-TICAM2, ZNF10, TSC22D1, CCND2, TNFAIP8, CYLD, FKBP3, MB21D2, SNAI2, CDKN2B, C1orf226, TCF7L2, WFIKKN2, H4C8, OSR1, SLC43A3, CNP, JRKL, GSTK1, MYL12B, AKR1C3, GATM, PEX11B, PRCP, ADCY8, UTP3, C3orf49, TGFBR2, GJB2, PICALM, SCG5, MIS18BP1, ZSWIM2, TENT4B, LMNB1, CGN, NIPA2, CCNA1, ZRANB2, STIM1, HOXD12, DPF3, VAV3, IGFBP5, KLF3, NFKBIL1, CDK6, TMEM223, HNRNPK, TUBAL3, PRAG1, CDKN2A, CD93, CYP26A1, PHLDA1, SSR3, ERCC4, DUSP6, ADAMTS8, THAP2, GLUL, COX7A2, HSPA14, RPS27, TSHR, DDIAS, H2BC3, FOXN2, NR4A3, CXCL8, BUB1B, ADAMTS15, H2AC4, SLC45A1, PDLIM5, CECR2, NME1-NME2, BRSK1, GADD45G, EEF1A1, RNASE6, FNIP2, CHMP3, TOPBP1, TIMM10, TUFT1, UBE2W, MARCHF9, OPTC, H3C10, NSD3, RGS3, TET2, OR1G1, DDX20, RGS16, MTAP, H2BC14, TMPO, TMEM167A, CDK4, NPY4R, PLCB2, LAMB3, OTULINL, CARMIL1, C9orf72, TG, COL12A1, SSTR2, NSUN3, FOXC1, BCL2L11, LMO4, OR52M1, ITGA9, CD200R1, STAG1, LHX9, HOXB8, APLP2, CCNB1, NXT1

Column: pgen.1009984.s033.xlsx-MacMon_SIPs-ENSEMBL_GENEID
Genes (685): ZRANB2, TICAM2, SPRED1, SSRP1, EPS8L3, SNX14, MAP3K7CL, CCDC85A, NTS, CHML, FKBP3, NPR1, HTR7, OLFML3, STAM2, OXSM, NTMT1, DUSP5, BLK, H1-5, CEP20, FOXC1, ZNF646, SLC36A4, FH, CHD1, FGFR1, RAB13, CDKN2A, CALCRL, ADO, TMEM70, CEACAM18, CTBS, CXCL8, LIAT1, ATXN1, CXCR4, SPIRE1, BCL6, RPF1, NNMT, CYP26A1, DHRS12, C3orf49, PACRGL, TGM2, MB, RNF152, LAMB3, UTP3, FMNL1, P2RX3, CD47, COXFA4L3, GTF2A1, EOMES, RHOG, DECR1, HIF1A, TEDDM1, IRF2BP2, STAMBP, COX7A2, MIS18BP1, FZD5, CNNM4, CELF3, INHBE, LMO4, HECTD1, MYSM1, FNIP2, C3orf52, SNX5, DDX20, INKA2, TMPO, SAMD4A, TBXAS1, TRAPPC3L, TUBAL3, PCDHA3, P3R3URF, MAT2A, ACKR5, HMX3, LRRC8C, RRBP1, PFKFB2, TAS2R40, KLF7, ELOC, ARAP2, CCNJL, MTMR10, ZNF516, SLC43A3, GLG1, TOGARAM2, EFHC1, CD109, PHTF2, NME1-NME2, BUB1B, TM7SF3, RMI1, POMP, GSTK1, RPS27, SSBP3, PICALM, MMP20, B4GALT1, NXT1, PTPRE, PIK3R3, CAPG, CCT8, H2AC13, RIPK2, SLC45A1, LYN, FAM81A, C9orf72, REEP3, WASHC4, DOP1A, BIRC2, CNTRL, MYO1E, SCOC, FUS, RTTN, C2CD4D, YOD1, NCOA2, H2BC11, TRPM1, PLK2, CHSY1, BDH2, KCNMA1, MKLN1, GPR61, WARS1, CHD7, CCN4, PADI2, MCPH1, FMNL2, CHST11, SH2D6, TIAM1, CHMP3, PLCB2, HSD11B1, TENT4B, LIX1, ZNF891, C1orf53, AVIL, TCTN3, THBD, AKAP10, PPIL4, NEK9, MYL12B, COQ7, LRRC31, YWHAZ, FBXO11, EHMT2, TIPARP, PLEKHO1, TNFAIP8, OPA1, ERCC4, STIM1, AKR1C3, KIF27, THBS1, TMTC1, CLEC7A, NME1, TAOK3, EPN3, ZBED8, SLC25A51, VAV3, LARP4B, SIX1, SLC9B1, CNNM2, MSMO1, RYBP, RPE, ENKUR, ARHGAP10, PCDHA2, ZNF217, SLC24A3, DORIP1, JADE2, TSC22D1, CENPF, NME2, MSL2, HOXB3, RESF1, GAS7, THNSL1, LY6G6F, FOS, TLE3, NRP2, ACO1, PTPN12, JUN, TUFT1, RNF7, SYT17, NDUFB6, GADD45G, OSR1, CENPK, ZSWIM2, H3C12, GSAP, JAG1, EXT1, DRC11, CH25H, SLC17A5, ZNF639, KRT20, RRM1, PRCP, SUV39H2, DEPTOR, DSCAML1, PRDM10, VIM, PDLIM5, H2BC13, SELENOS, HEBP1, PPWD1, GPRC5B, ZFP36L2, SOCS6, UBE3D, NR4A3, TMEM123, TMEM179B, SPECC1, FABP5, CDK4, ABCB5, GSG1L, MARCHF9, ATP13A4, JADE1, NCAPG, CA2, CD200, SLC25A3, CDKN2B, TMED7, C4BPB, DSE, C15orf40, TOP2B, NABP1, ADAM10, CLEC9A, IPMK, MAGEL2, CPEB3, TBP, ADHFE1, CDC50A, MED13L, CCNB1IP1, CALHM6, OR1G1, TMEM158, MOB3B, APLF, STON2, MYLIP, NCOR2, KLHL2, AZIN1, SPATA46, FGF18, NCAPH, NR4A2, SPRY2, GTF3C6, MCM8, TMEM260, KLHL28, MAML2, SRP14, CDK6, SSR3, ABHD10, FAIM, APTX, EMILIN2, CD55, OR52M1, KCNJ15, ADCY8, FOSL2, LMAN2L, CISD1, SNX18, PLXND1, HOXB8, APAF1, ITGA4, DCK, GNAI3, DUSP4, CCND2, PDHX, HSPA14, APLP2, IL1B, TOGARAM1, CARD6, MARCHF3, STX7, HOXD13, ANKRD35, OR4N5, MMADHC, PIGV, GATAD2B, RSBN1L, NUDT4, SSPN, RAB32, SF3B1, ACTR3, OR4K17, ZNF268, PRSS36, TMEM167A, KRT84, OAZ3, CRIM1, TNPO1, TRDMT1, RPL37, SNX2, PHLDB2, NFKBIL1, HAUS6, CLDN23, VPS45, TESK2, FNDC3B, PNOC, SMNDC1, TYW5, CAVIN3, BHLHE41, SNAI2, FAM241A, DUSP2, ARL4A, EED, TET2, PRKACG, PPP1R21, RAD18, ATG16L1, LETM2, SLC44A3, CLRN3, C9orf50, ATP1B1, EEF1A1, DDIAS, SUDS3, RGS16, NGLY1, NKAIN2, TNFSF8, PRPF39, ELL2, H4C11, EPHB3, NOP9, MTRR, SYNCRIP, PLCL1, BOD1, HDDC2, ITGA9, GTPBP8, DNAH3, HNMT, TPST1, PCDHB7, PTPRJ, JMJD1C, RRS1, RNASE4, C1orf162, DUSP6, MARCHF5, ZNF10, FFAR1, PUM2, CRBN, GBE1, SSTR2, IVNS1ABP, PHLDA1, CGN, TBC1D31, H3C4, LDLRAD4, KPNA5, APOL6, CCNB1, IFRD1, PSMG2, FOXN2, SPOPL, ABTB2, ARF6, CD93, SMU1, NKX6-1, ANKH, QNG1, SQOR, TNS3, CYLD, IKZF2, HIKESHI, NBN, H2BC12, HES1, RASA1, GIMAP8, IGFBP5, CCR1, LMNB1, KLF3, CEBPD, PYCARD, MGME1, DUSP23, OR4C5, MFHAS1, ARPC1A, CXCL12, ADI1, TFAP2B, CECR2, VCPKMT, FASTKD3, TIMM10, AFG2B, ADAMTS8, TGFB2, TBX2, BRSK1, BCL2, HMGCS1, DHRS7B, FGGY, MAML3, TMEM192, CARMIL1, HNRNPK, HLX, UBE2W, GAD1, OTULINL, RGSL1, BHLHE40, ABCA1, FANCM, PRDM1, LDAF1, ZFC3H1, AADACL4, CCNA1, BTG1, CEP70, CNP, AGPAT5, PDCD10, GTPBP4, UCN3, EPS8, FCHSD2, BRD7, APIP, TGFBR2, NHLRC1, SAXO6, TMED7-TICAM2, NPY4R, ADAMTS6, THNSL2, TIMP3, MND1, DNASE2B, CCDC82, PLCXD2, XRCC4, IKBIP, TSFM, STAG1, GLCCI1, SPIDR, LHX9, DNAJA1, SCG5, HOXB9, CACNA1G, COL12A1, ANKRD63, ETS1, MAP3K1, TRMT6, BOLA3, SIPA1L1, KRT28, ARMC5, SAP30L, CLUL1, OPTC, MB21D2, ILF2, ANG, GJB2, ADAMTS15, GNAQ, TMEM127, SPMIP7, DHRS1, KLF9, DCAF16, MRPL9, IGF1R, MAIP1, PPID, GATM, SGMS1, AIPL1, STXBP6, AAAS, RASAL2, POU2F2, RASGEF1B, TRIO, GAR1, TSHR, OR56A1, ADRA1D, PRIM2, NPL, FCRL6, VNN2, NSD3, COL23A1, CPED1, PRKCH, SQLE, KCNH1, DPF3, H4C8, GLUL, TOPBP1, THAP2, RNASE6, C4BPA, ZNF225, TTC32, RGS2, ZPLD1, MESP1, GPCPD1, OR5A2, ZNF703, SIK3, SLFN12L, CTDSP2, RGS3, KMO, ARRDC3, MTAP, TSPYL4, JRKL, GRSF1, IFNK, ADAM30, DLX3, WDR25, EDN1, AHR, CMIP, WFIKKN2, CDNF, TMEM60, PSMB1, C1orf226, HIVEP1, NSUN3, CCDC112, IKZF1, OR4L1, CSGALNACT1, TRIM27, TMED10, FBXO48, CIAO1, IGFBP3, TMEM223, MMP7, STRAP, ZFAND4, OSBPL3, MGAT5, SH3PXD2A, BCL2L11, IRS1, TG, HOXD12, TBC1D23, GAB2, RRM2, F3, NIPA2, PRSS35, ARID2, SST, ETS2, BASP1, COLEC12, CALHM4, CD200R1, DHFR2, TCF7L2, ADAMTS1, CDK17, RHOB, STC1, MMP8, RGS1, FEM1C, H4C3, RNASE11, PCF11, PEX11B, KCNQ5, NEK10, IBTK, TRIB1, ZBTB39, ATP6V1G2, QKI, MTHFD2L, ADRA1B, SPATA20, HIPK2, TMEM114, SNRPA1, SPAG9, SERPINI1, MINDY2, KRABD5, CCDC149, DERL1, H2AC7, H2AC11
